Paper: PMC11694747
Gene lists read by software from the paper's tables and supplementary files (Rummagene). Names were converted to human gene symbols, whatever the organism studied; row order is not kept.

Column: Supplemental_Table_S11.xlsx-Table_S12-Table_S11_Summary_statistics_of_the_causal_mediation_analysis_for_the_TAD-SV-eQTLs
Genes (5): ZNF502, CCDC163, ERICH1, XKR9, SCAPER

Column: Supplemental_Table_S9.xlsx-Table_S10-Table_S9_Summary_statistics_of_the_TAD-SVs_that_overlapped_with_SV-eQTLs_associated_test_with_gene_expression_values
Genes (24): ITGB3BP, DUSP15, XKR9, LACTB2, ERICH1, CCDC163, ZFP30, TMEM150C, SLC35A1, GRM8, TMEM69, RPL17-C18orf32, CMSS1, TESK2, ZNF793, TTLL4, FILIP1L, ZNF502, ZNF852, BAZ2B, LNP1, PNMA8B, SCAPER, CPNE1
